Paper: PMC12657622
Source: Rummagene, which extracts columns of genes from supplementary tables. Genes are given as human symbols even where the study used another organism, and not in the table's order.

Column: MCO2-6-e70509-s001.docx-1-Gene_symbol
Genes (17): BST2, TFF3, PFN1, HLA-DRA, H4C15, COX6C, PCSK1, NHERF1, POSTN, PIP, H3C15, FN1, BGN, COL12A1, MMP11, IFITM3, TUBA1C
